Paper: PMC9101482
Gene lists read by software from the paper's tables and supplementary files (Rummagene). Names were converted to human gene symbols, whatever the organism studied; row order is not kept.

Column: DataSheet1.docx-0-Autophagy_genes
Caption: Click here for additional data file
Genes (44): APOL1, ATG12, ATG16L2, ATG3, ATG4A, ATG4C, ATG5, ATG7, ATG9A, CALCOCO2, CAPN1, CAPNS1, CASP3, CASP4, CASP8, CCL2, CCR2, CD46, CDKN1B, CFLAR, CHMP2B, CXCR4, DNAJB9, DRAM1, EEF2, ERN1, FAS, FOXO1, GAPDH, GOPC, IFNG, IKBKE, IL24, KLHL24, MLST8, MTMR14, NFKB1, NLRC4, PRKCQ, RGS19, RPTOR, SAR1A, TBK1, TNFSF10
